Gene lists read by software from the paper's tables and supplementary files (Rummagene). Names were converted to human gene symbols, whatever the organism studied; row order is not kept.

Genes (10): CCL2 CCL3 CCR2 CCR5 CX3CR1 CXCL2 IL6 MMP12 MMP2 TNF
Column: ACEL-22-e13783-s001.docx-0-Gene
Caption: adipose tissue macrophage numbers compared to the young ones, shown by Mac2 staining (Figure **S1a,b**)  Appendix S1  Click here for additional data file

Paper: PMC9924943
